Paper: PMC12802552
Source: Rummagene, which extracts columns of genes from supplementary tables. Genes are given as human symbols even where the study used another organism, and not in the table's order.

Column: crc-24-0234_supplementary_table_1_suppst1.docx-0-gene
Genes (6): AKT1, EGFR, KRAS, PIK3CA, SF3B1, TP53
